Paper: PMC6985572
Source: Rummagene, which extracts columns of genes from supplementary tables. Genes are given as human symbols even where the study used another organism, and not in the table's order.

Column: fgene-10-01342.nxml--Gene_Symbol
Caption: essential gene datasets, and 11 genes are listed in one essential gene dataset ( **Table 2**)  Top 30 human genes with the highest SDI scoresFMR1EZRLRRK2CTNNB1APPDNM2HSPA8ANXA2ITGB1NUMA1DLG1SNCAANXA1DAG1MAPTVAMP2JUPEGFRRHOASTX4GPER1SIRT2CALRCDH2DLG4PSEN2ANK3HSP90AB1APOERAB5A
Genes (30): ANK3 APOE JUP HSP90AB1 FMR1 LRRK2 ANXA1 DLG4 VAMP2 RAB5A EGFR CALR DLG1 HSPA8 GPER1 RHOA PSEN2 APP MAPT NUMA1 ANXA2 STX4 DAG1 SIRT2 SNCA CTNNB1 DNM2 CDH2 ITGB1 EZR
